Paper: PMC11566501
Source: Rummagene, which extracts columns of genes from supplementary tables. Genes are given as human symbols even where the study used another organism, and not in the table's order.

Column: 12864_2024_Article_11018.nxml-Table_4-Selected_biomarkers
Genes (12): LRP1B, CGA, AMH, LRRTM1, CCL25, HAAO, PRSS22, REG1A, CD55, SECTM1, PRSS1, AIMP1

Column: 12864_2024_Article_11018.nxml-Table_4-Unnamed_2
Genes (14): MAPK3, BMP6, HP, NOTCH2, REG1A, C3, OLFM4, HAAO, ALB, EDA2R, TFF1, AURKB, GDF15, KNG1

Column: 12864_2024_Article_11018.nxml-Table_4-Unnamed_3
Genes (15): AURKB, LDHB, ICAM1, LIN7B, PRSS22, AIMP1, CSNK2B, LILRB1, MMP1, CNDP1, IL23A, LRP1B, HBB, EDA, APCS

Column: 12864_2024_Article_11018.nxml-Table_4-Unnamed_4
Genes (15): FGG, HAAO, C3, CSNK2B, REG1A, S100A7, CFC1, FLT4, EPB41, ITGB3, TF, MMP1, CD55, EDA, PPIE

Column: 12864_2024_Article_11018.nxml-Table_4-Unnamed_5
Genes (7): MAPK3, FGFR1, FCRL3, SECTM1, TFF3, LRRTM1, LRP1B

Column: 12864_2024_11018_MOESM1_ESM.docx-0-Scheme_1
Genes (29): REG1A, AIMP1, C9, PRSS22, CD55, CCL25, LDHB, LILRB1, AURKB, EFNB1, CA3, ALCAM, LRP1B, CFC1, EDA, ADIPOQ, CTSV, LIN7B, PRTN3, CNTN1, MAPK3, PA2G4, MMP1, GDF15, LRRTM1, CNDP1, CST6, HAAO, CST5

Column: 12864_2024_11018_MOESM1_ESM.docx-0-Scheme_2
Genes (29): F2, AMH, ARSB, TGFBI, LDHB, AIMP1, CGA, CD300C, HBB, AFM, CYP3A4, LAMC1, JAG1, TF, BGLAP, CA3, HAAO, CNDP1, KNG1, CSNK2B, SECTM1, HP, LILRB1, EFEMP1, LRP1B, RGMA, CST5, DUSP3, REG1A

Column: 12864_2024_11018_MOESM1_ESM.docx-0-Scheme_3
Genes (11): PRSS1, FGG, HBB, REG1A, SERPINA3, OLFM4, FGA, TFF3, APCS, TMPRSS15, ALB

Column: 12864_2024_11018_MOESM1_ESM.docx-0-Scheme_4
Genes (29): CA1, CCL25, A2M, AIMP1, REG1A, EDA, KNG1, AURKB, PLA2G2E, LRP1B, ALB, FCRL3, MMP1, MRC1, IL17D, MAPK3, CST5, EDA2R, PRTN3, PA2G4, PRSS22, OMD, LRRTM1, BMP6, HBB, LIN7B, TF, LILRB1, LDHB

Column: 12864_2024_11018_MOESM1_ESM.docx-0-Scheme_5
Genes (30): SECTM1, LIN7B, LILRB1, CST5, EDA2R, AMH, EDA, ITGB3, REG1A, CNDP1, LAMC1, LRRTM1, CTSV, HSPA8, BMP6, MMP1, LRP1B, PPIF, CSNK2B, HAAO, FCRL3, TFF1, EFEMP1, CST6, C3, CD55, CTSH, PRSS22, PA2G4, AIMP1

Column: 12864_2024_11018_MOESM1_ESM.docx-0-Scheme_6
Genes (28): AMH, EPB41, ITGB3, SFN, FGFR1, S100A7, STAT6, AIMP1, HAAO, EFNB1, LAMC1, SECTM1, CCL28, AFM, FSHB, ICAM1, NXPH1, CGA, LBP, NOTCH2, AGER, ESAM, IL36B, F2, FLT4, CTF1, CA6, IL17RB

Column: 12864_2024_11018_MOESM1_ESM.docx-0-Scheme_7
Genes (30): CST5, CD300C, FGFR1, LIN7B, LRP1B, LRRTM1, EFEMP1, HAAO, EPB41, S100A7, NOTCH2, CTSV, CNDP1, PRSS22, FSHB, DHH, DPT, CSNK2B, ITGB3, TF, JAG2, HBB, BMP6, LILRB1, TFF1, SHBG, C3, CST2, LAMC1, CGA

Column: 12864_2024_11018_MOESM1_ESM.docx-0-Scheme_8
Genes (28): MAPK3, PLA2G2E, PIGR, MMP1, REG1A, AMH, CFC1, FCRL3, IL23A, CSNK2B, EDA2R, KNG1, IL17B, AIMP1, IL17RB, HAAO, TNFRSF13B, PPIF, DPT, FCN2, CCL25, PRSS22, SECTM1, PA2G4, AFM, EFNA4, UFC1, LIN7B

Column: 12864_2024_11018_MOESM1_ESM.docx-0-Scheme_9
Genes (29): AMH, HAAO, EFEMP1, SECTM1, FCRL3, IL23A, PPIF, PPIE, HDGFL2, CLU, NTN1, KNG1, CTSH, DPT, AIMP1, PA2G4, EDA2R, IL17RB, CXCL13, CSNK2B, PRSS22, CFC1, PSPN, ITIH4, FCN2, PLA2G2E, CSNK2A1, CCL11, FLT4

Column: 12864_2024_11018_MOESM1_ESM.docx-1-18_1_4
Genes (10): MMP1, CCL25, MAPK3, EDA, CA3, CD55, LRRTM1, GDF15, AURKB, REG1A

Column: 12864_2024_11018_MOESM1_ESM.docx-1-26_2_0_80
Genes (10): EDA, CCL25, CD55, LILRB1, GDF15, AURKB, REG1A, MMP1, LRRTM1, LIN7B

Column: 12864_2024_11018_MOESM1_ESM.docx-1-200_15_2_10
Genes (10): ALCAM, BMP6, C9, ADIPOQ, C3, PRSS22, A2M, AFM, ARSB, AURKB

Column: 12864_2024_11018_MOESM1_ESM.docx-1-400_30_4_60
Genes (10): ALCAM, AURKB, ARSB, CNTN1, ADIPOQ, CTSV, C9, CA3, BMP6, PRSS22

Column: 12864_2024_11018_MOESM1_ESM.docx-1-1000_75_9_50
Genes (10): LDHB, ADIPOQ, CNTN1, KNG1, AURKB, ALCAM, EDA, CD55, C9, CST5

Column: 12864_2024_11018_MOESM1_ESM.docx-1-1600_121_5_80
Genes (10): C9, CD55, LRP1B, CNTN1, KNG1, ALCAM, EDA, LDHB, ADIPOQ, LIN7B

Column: 12864_2024_11018_MOESM1_ESM.docx-2-26_2_0
Genes (10): LILRB1, C3, CD55, BMP6, REG1A, LRRTM1, MMP1, ITGB3, LRP1B, PRSS22

Column: 12864_2024_11018_MOESM1_ESM.docx-2-200_15_2_30
Genes (10): AFM, PRSS22, C3, BMP6, FGF1, CTSV, CXCL13, SERPINF2, C6, CA3

Column: 12864_2024_11018_MOESM1_ESM.docx-2-600_45_6_90
Genes (10): CTSV, CXCL13, AFM, CA3, PRSS22, C3, CD300C, BMP6, FGF1, C6

Column: 12864_2024_11018_MOESM1_ESM.docx-2-1000_75_9_60
Genes (10): CD300C, CD55, CFC1, CST5, C3, BMP6, FGF1, CTSV, CXCL13, PRSS22

Column: 12864_2024_11018_MOESM1_ESM.docx-2-1600_121_5_90
Genes (10): CD300C, CTSV, CFC1, AURKB, CD55, CXCL13, FGF1, PRSS22, CST5, C3

Column: 12864_2024_11018_MOESM1_ESM.docx-3-26_2_0
Genes (9): KNG1, REG1A, HAAO, TF, LRP1B, AFM, LDHB, SECTM1, HP

Column: 12864_2024_11018_MOESM1_ESM.docx-3-200_15_2_70
Genes (8): TF, KNG1, REG1A, HP, TGFBI, ARSB, SECTM1, HAAO

Column: 12864_2024_11018_MOESM1_ESM.docx-3-600_45_6_80
Genes (8): REG1A, KNG1, HP, ESR1, LDHB, TGFBI, TF, ARSB

Column: 12864_2024_11018_MOESM1_ESM.docx-3-1600_121_5_90
Genes (7): KNG1, TGFBI, HP, TF, ESR1, LDHB, REG1A
